Paper: PMC4380969
Source: Rummagene, which extracts columns of genes from supplementary tables. Genes are given as human symbols even where the study used another organism, and not in the table's order.

Column: cam40004-0437.pdf-1-Symbol
Genes (6): CCN1, CD36, CXCR2, FN1, MS4A4A, SELENOP

Column: cam40004-0437-sd1.docx-0-Symbol
Caption: for 42405 human genes, 366 genes were > 22.5-fold upregulated in TE-8CM-treated THP-1 cells (**Table S1**)
Genes (360): ACACB, ACTA2, ADGRE3, ADRA1D, AGRP, ALDH7A1, ANGPTL4, ANLN, ANTXR1, AOX1, APBB2, APOBEC3B, AQP9, ARHGAP11A, ARHGAP11B, ASF1B, ASPM, ATAD2, ATAD5, AURKB, B3GALT4, BBOX1, BIRC5, BLM, BRCA1, BRCA2, BRIP1, BUB1, BUB1B, C1QA, C1QB, C1QC, C1QTNF6, C1R, C5, CCDC34, CCN1, CCNA2, CCNB1, CCNB2, CCNE2, CD14, CD36, CD38, CDC20, CDC25A, CDC25C, CDC45, CDC6, CDCA2, CDCA3, CDCA5, CDCA7, CDCA8, CDK1, CDKN3, CDT1, CELSR2, CENPA, CENPE, CENPF, CENPH, CENPI, CENPK, CENPM, CENPO, CENPP, CENPQ, CENPU, CEP152, CEP55, CHAF1B, CHTF18, CIT, CKAP2L, CKS1B, CLMN, CLSPN, COCH, COL10A1, COL12A1, COL4A1, COLEC12, CPAP, CREB3L3, CRISPLD2, CRP, CTSV, DAZ2, DAZL, DEPDC1, DEPDC1B, DHFR, DIAPH3, DIXDC1, DKKL1, DLGAP5, DMC1, DNAH10, DRD5, DSCC1, DTL, E2F1, E2F2, E2F8, EFCAB6, ERCC6L, ESCO2, EXO1, FABP4, FADS1, FADS2, FAM111B, FANCA, FANCD2, FANCI, FAS, FBLN1, FCGR3A, FEN1, FGL1, FHOD3, FILIP1, FLT3, FN1, FOXM1, FPR1, FPR2, FPR3, FRMD7, GALNT16, GDA, GDF6, GGH, GINS1, GINS2, GINS4, GJA1, GPA33, GPR4, GPSM2, GRM1, GTSE1, H1-3, H1-5, H2AC13, H2AC16, H3C10, H3C15, H3C2, HASPIN, HELLS, HJURP, HLA-A, HMGB2, HMMR, HORMAD2, HP, HPR, IBSP, IGLON5, IL11, IL24, IMPA2, INHBE, INSC, IQGAP3, ITGB3BP, ITPR3, IZUMO2, KATNAL2, KCNE4, KDR, KIF11, KIF14, KIF15, KIF18A, KIF20A, KIF20B, KIF22, KIF23, KIF24, KIF2C, KIF4A, KIFC1, KL, KNL1, KNTC1, LECT2, LEF1, LIN9, LIPG, LMO1, LMTK3, MAD2L1, MAP1LC3C, MARCHF1, MCF2L, MCM10, MCM2, MCM3, MCM4, MCM8, MELK, MFAP4, MGAT4C, MKI67, MMS22L, MNS1, MS4A4A, MT1H, MTFR2, MYBL1, MYBL2, NCAPG, NCAPG2, NDC80, NEIL3, NEK2, NET1, NEURL1B, NHS, NKG7, NMUR1, NR2F1, NSD2, NUF2, NUSAP1, OIP5, OLFML3, OPRL1, OR14C36, OR56A4, ORC1, ORC6, OTOP3, PACSIN3, PAMR1, PBK, PBX1, PCDH20, PDE7B, PDGFRL, PDK4, PGGHG, PIF1, PIMREG, PKMYT1, PLCB1, PLK1, PLK4, PLXDC1, PNPLA3, POLE2, POLQ, PPARGC1A, PPP1R27, PRAM1, PRC1, PRIM1, PRL, PRR11, PRRX1, PRTFDC1, PSMC3IP, PSRC1, PTGES, PTPN13, PTTG1, PTTG2, RAB26, RAB42, RACGAP1, RAD51, RAD51AP1, RAD54B, RAD54L, RASGRP2, RASIP1, RBP1, RBP7, RECQL4, RFC3, RGL3, RGS7BP, RIBC2, RMI2, RNASE1, RRM2, RSPH1, S100A8, S100A9, S100P, SAA1, SACK1D, SAXO1, SCNN1G, SCRN1, SECTM1, SELENOP, SEMA3G, SFRP1, SGO1, SGO2, SHCBP1, SHMT1, SIRPB2, SKA1, SKA3, SLA, SLC6A12, SLC6A7, SLC6A9, SMC1B, SMC4, SOWAHD, SPAG5, SPARCL1, SPC25, STC2, STIL, STMN1, SYN2, SYNPO, TACC3, TBX15, TBX2, TCF19, TFF2, THY1, TK1, TLCD4, TMEM25, TMEM37, TMSB15A, TOP2A, TPD52L1, TPX2, TRAIP, TROAP, TSPAN12, TSPAN15, TTK, TTR, TYMS, UBE2C, UHRF1, VSIG4, WDHD1, WDR62, WDR76, XRCC2, ZNF331, ZNF367, ZNF519, ZNF681, ZNF695, ZNF827, ZNF850, ZWINT
